Gene lists read by software from the paper's tables and supplementary files (Rummagene). Names were converted to human gene symbols, whatever the organism studied; row order is not kept.

Genes (20): EGFR, ATP6AP2, RNPEP, LNPEP, PREP, DPP3, IGF2R, MME, CTSD, AGTR2, REN, CPA3, MAS1, AGT, CYP17A1, CYP11A1, CTSA, KLK1, ACE, ANPEP
Column: fphys-11-01046.nxml--Gene
Caption: Renal vasculature of MatSep neonates showed increased RAS of (**Table 1**)  Effect of MatSep on RAS gene expression trajectory from neonate-to-adult lifeClassicalAgtr1aNr3C1AGTRENACENr3C2HSD11b1HSD11b2Non-classicalAGTR2IGF2RMAS1ATP6AP2ANPEPRNPEPRelatedCPA3KLK1MMECYP11A1CYP11b2CYP11b1CYP17A1EGFRLNPEPDPP3CTSDCTSAPREP

Paper: PMC7491414
